Paper: PMC12650128
Gene lists read by software from the paper's tables and supplementary files (Rummagene). Names were converted to human gene symbols, whatever the organism studied; row order is not kept.

Column: MYC-68-e70133-s001.docx-2-Gene
Genes (6): CXCL8 IL6 KLK7 MMP9 TIMP1 TNF
